Gene lists read by software from the paper's tables and supplementary files (Rummagene). Names were converted to human gene symbols, whatever the organism studied; row order is not kept.

Genes (15): ATG3, PIK3C3, BTRC, BECN1, MAP1LC3B, OSTF1, ATG14, TRAF6, ATG16L1, WIPI2, ATG101, RNF216, ATG13, TRAF3, NEDD4L
Column: ijms-23-07301.nxml--Eukaryotes
Caption: the substrate recognition components of the ubiquitin ligase SCF complex (Skp, Cullin, F-box containing) (**Table 1**)  E3 ligases and ubiquitin chain types involved in ATGs degradation in yeast, mammalian, and plantsYeastAtg32MammalianBTRCTRAF3NEDD4LATG101WIPI2ATG14LBECN1RNF216CUL3-KLHL20CUL3-KLHL38TRAF6VPS34FBXL20-CUL1-SKP1ATG16L1LC3BATG3PlantsATG13SH3P2

Paper: PMC9266641
